Paper: PMC12697342 (part 8 of 9)
Source: Rummagene, which extracts columns of genes from supplementary tables. Genes are given as human symbols even where the study used another organism, and not in the table's order.

Column: jem_20250471_tables4.xlsx-DEG_TRC_CDinfUP_vs_CRC-gene
Genes (104): A2M, ABCC9, ACTA2, ACTB, ACTG2, ADAMTS4, AEBP1, AKR1C1, ATP1A1, C1QTNF2, CAV1, CCDC102B, CCDC80, CCL11, CD9, CHI3L2, CNN1, CNN2, COL18A1, COL4A1, COLEC11, CTHRC1, CXCL1, CXCL2, CXCL3, CXCL8, DBNDD2, DEFB124, DOK6, EDNRA, EMP1, EPS8, FAP, FBLN5, FMO1, FOSL1, FSTL1, GBE1, HAPLN3, HAS1, HIF1A, ICAM1, IER3, IGFBP2, IGFBP6, INAFM1, IRAG1, ITPKC, KAZN, LASP1NB, LITAF, LMNA, MDK, MGP, MGST1, MIDN, MMP1, MRGPRF, MSRB3, MT2A, MYH11, MYLK, MYO1B, NALF1, NGFR, P2RX2, PDE10A, PIM1, PLA2G2A, PLK3, PRICKLE2, RALGDS, RAMP1, REM1, RGCC, RGS16, RGS3, RGS4, RGS5, RHEB, RYR2, SCG5, SERPINE1, SERTAD1, SGIP1, SKIL, SLC12A2, SNAP25, SPHK1, SRPX, ST6GALNAC5, STEAP1, STEAP2, SYTL2, TGFBI, TMED5, TNFRSF12A, TNFSF15, TPM4, TRIB1, TRIM9, TSTD1, UPP1, VASP

Column: jem_20250471_tables4.xlsx-DEG_TRC_CDinfDOWN_vs_CRC-gene
Genes (87): A1BG, ABCC3, ABHD17C, ADAMDEC1, ADRA2A, ALDH1A3, APCDD1, ATP6V0D1, ATP8A1, C6, CADM1, CCDC68, CCL21, CHST9, CNR1, CPQ, CREB5, CTSC, CTSS, DCLK1, DMRTA1, DSE, EDIL3, EDNRB, EPCIP, FAM13A, FGFR2, FGL2, GFRA1, GPR63, GRIA4, GRID1, GRIN2B, HLF, IL15, IRF2BP2, ITM2A, KCNH1, KCNIP4, KEL, KIAA0408, KITLG, LIFR, LIN7A, LRRN3, LSP1, MED13L, MEGF6, NLGN4X, NUCKS1, OSR1, PAMR1, PCDH11X, PDGFC, PDZRN4, PLA2G4C, PLCXD3, PLPP1, PLPP3, PPM1L, PTPRD, RBPJ, RNF150, RNF207, ROBO2, SDC2, SH3BGRL2, SLC27A6, SLC9A9, SLCO2B1, SP5, SSBP3, SYBU, SYNDIG1, TMEM107, TMEM37, TMTC2, TPD52L1, TRMT11, TSC22D3, TSLP, TXNIP, VAT1L, WDR74, ZC3H6, ZNF704, ZNF804A

Column: jem_20250471_tables4.xlsx-PP_TRC-gene
Genes (962): ABCC4, ABCC9, ABI3BP, ACKR3, ACOT7, ACP5, ACSL3, ACTN1, ACTN4, ACVRL1, ADAM10, ADAM28, ADAM9, ADAMDEC1, ADAMTS1, ADAMTSL1, ADGRL2, ADGRL3, ADH1B, ADI1, ADM, AFDN, AFF3, AFF4, AGAP1, AGO3, AGTRAP, AKAP11, AKAP12, AKAP13, AKR1C1, AKT3, ALDH1A1, ALDH1A3, ALDH2, ALDH7A1, ALDOA, ALPK2, ANG, ANGPT1, ANGPTL1, ANK3, ANTXR1, ANTXR2, ANXA1, ANXA4, ANXA7, AOPEP, AOX1, AP2M1, APCDD1, APOC1, APOE, AR, ARHGAP15, ARHGAP24, ARHGAP28, ARHGAP42, ARHGEF26, ARID1B, ARID4B, ARL15, ARL3, ARL6IP5, ARPC1B, ARPC2, ARPC3, ARRDC2, ASAP1, ATF3, ATG7, ATOX1, ATP2C1, ATP5IF1, ATP6AP2, ATP6V0B, ATP8A2, ATXN1, BABAM2, BACC1, BACH1, BASP1, BAX, BAZ1A, BBLN, BCAS3, BCAT1, BCL2, BCL6, BIRC3, BIRC6, BMAL2, BMERB1, BMP2K, BMP5, BMP7, BMPR2, BNIP3L, BRD2, BSG, BTG1, BTG2, C11orf96, C1QL1, C1QTNF3, C1R, C2, C5orf15, C7, CA3, CACNA1C, CACNA2D1, CADM3, CALHM6, CALU, CAMK1D, CAPZB, CARD16, CARHSP1, CASK, CASP1, CASP4, CAVIN1, CBR1, CCDC186, CCDC68, CCDC80, CCDC91, CCL19, CCL21, CCN1, CCN2, CCN4, CCND3, CCNY, CCPG1, CD14, CD151, CD24, CD34, CD44, CD47, CD59, CDC42EP3, CDC50A, CDH11, CDKN1A, CEBPD, CENPW, CERS6, CES1, CFH, CFI, CFLAR, CHD9, CHIC2, CHL1, CHMP2A, CHMP4A, CHMP5, CHN1, CHORDC1, CHP1, CHPT1, CHRDL1, CHRDL2, CHRM3, CHST11, CHSY3, CILP, CISD1, CITED2, CKB, CLIC4, CLN5, CLPTM1, CLU, CMIP, CMTM6, CNKSR3, CNN1, CNPY2, COL14A1, COL18A1, COL23A1, COL27A1, COL4A1, COL4A2, COL4A4, COL8A1, COMMD3, COMT, COPE, COTL1, COX5A, CPE, CPEB3, CPED1, CPNE8, CR1L, CREB5, CRIP1, CRIP2, CRTAP, CRYAB, CSGALNACT2, CSNK1A1, CSPP1, CSRNP1, CSRP1, CTDSPL, CTNND1, CTNND2, CTSA, CTSB, CTSC, CTSD, CTSK, CTSS, CTSZ, CTTNBP2NL, CUTA, CXCL1, CXCL12, CXCL13, CXCL14, CXCL2, CXCL6, CXCR4, CYBA, CYGB, CYP27A1, DAAM1, DAAM2, DAP, DBI, DCLK1, DDIT4, DDT, DDX3Y, DECR1, DENND2B, DEPP1, DHRS4L2, DIAPH2, DIPK2A, DKK3, DLC1, DLG1, DLL1, DLL4, DMD, DMKN, DNAJB1, DNAJB6, DNAJC15, DNAJC3, DNAJC7, DNASE2, DNPH1, DOCK1, DPP7, DPT, DRAM1, DRC9, DSP, DTNA, DUSP1, DYNLT1, EBF1, ECE1, ECM1, EDIL3, EDNRB, EFNA5, EGFR, EGLN3, EGR1, EIF3D, EIF4G3, EIF5, ELF2, ELOVL5, EMC7, EMID1, EMILIN1, ENO1, ENOX1, ENTPD1, EPHB6, EPN2, EPSTI1, ERP29, ERP44, ETHE1, ETV6, EVL, EXOC2, EXOC4, EXT1, F2R, F3, FABP4, FABP5, FAIM2, FAM114A1, FAM13C, FAM216B, FAM3C, FANCC, FARP1, FAT1, FBLIM1, FBLN1, FBN1, FBXL7, FBXO32, FDCSP, FEZ2, FGF10, FGF14, FGF7, FGFR2, FHIT, FHL1, FHL2, FIBIN, FILIP1, FKBP1A, FMNL2, FNDC1, FNDC3B, FNIP1, FOSB, FOXF2, FRMD6, FRZB, FSIP1, FXYD1, FXYD5, FXYD6, FYRD1, GADD45B, GAS7, GCC2, GDE1, GGT5, GINM1, GJA1, GLUL, GMFG, GNA12, GNAI1, GNAL, GNAQ, GNG2, GNG5, GP1BA, GPNMB, GPR176, GPX1, GPX4, GREM1, GRK5, GRN, GSE1, GSTM1, GSTM2, GSTM5, GSTO1, GTF3A, GUCY1A1, GUCY1B1, H1-0, H1-10, H1-4, H2AX, HACD3, HAPLN3, HAS2, HDAC9, HEG1, HELB, HEXA, HIF1A, HIF3A, HIPK2, HIVEP3, HLA-DPB1, HLA-DRB1, HLA-DRB5, HMCN1, HMGCLL1, HNMT, HPSE2, HSBP1, HSD11B2, HSPB2, HSPB6, HSPB8, HSPE1, ID2, ID3, ID4, IDO1, IER2, IER5, IFI27, IFI30, IFNAR1, IFNGR1, IFNGR2, IGF1R, IGF2, IGFBP3, IGFBP4, IGFBP5, IGFBP7, IGSF10, IL11RA, IL16, IL1R1, IL27RA, IL33, IL34, IL3RA, IL4I1, IL4R, INHBA, INO80, INPP4B, IRAK3, IRF8, IRF9, ISCU, ISG15, ISOC2, ITGA2, ITGA5, ITGA8, ITGAV, ITGB1, ITGB8, ITIH5, ITM2A, ITM2C, ITPR2, JAK2, JAK3, JAZF1, KALRN, KCNH1, KCNT2, KDM2A, KDM6A, KIAA0408, KIAA1217, KIFC3, KIRREL1, KLF2, KLF4, KLF9, KLHL23, KLHL29, KRT18, KRT8, LAMB1, LAMP2, LAMTOR2, LAP3, LARGE1, LDLR, LDLRAD3, LDLRAD4, LGALS3BP, LGALS9, LIFR, LIMCH1, LIMS1, LMCD1, LMO4, LOXL2, LPIN2, LRMDA, LRPAP1, LRRK1, LRRN3, LSAMP, LSP1, LTBP2, LUZP1, LXN, LY6E, LYST, MACF1, MACROH2A1, MACROH2A2, MAF, MAFF, MAGI1, MAML2, MAN1A1, MAOA, MAP4K3, MARCKS, MASP1, MAST4, MBD5, MBNL2, MBOAT1, MBOAT2, MCC, MCTP1, MCTP2, MDFIC, MDK, MEIS2, MGLL, MGP, MICAL2, MICALL2, MICOS10, MICOS13, MKLN1, MLLT3, MLXIP, MMD, MMP16, MMP2, MMP23B, MNDA, MOXD1, MPG, MRPL51, MT-ATP8, MT-ND6, MTHFD1L, MTHFD2, MXRA5, MYC, MYDGF, MYH11, MYH9, MYL12A, MYO10, MYO1E, MYO6, MYO9B, NAPA, NAV2, NBDY, NCK1, NCKAP5, NCOA7, NDRG2, NDUFA6, NDUFB10, NDUFS6, NECAP2, NECTIN2, NEK6, NENF, NEO1, NET1, NF1, NFATC2, NFE2L1, NFE2L3, NFIB, NFIL3, NFKBIZ, NICOL1, NID1, NINJ1, NKX2-3, NLGN4X, NME2, NOVA1, NPAS3, NR2F2, NR4A1, NRG1, NRIP1, NRP1, NRXN3, NSMCE1, NSMCE2, NT5E, NTM, NUB1, NUMB, NXN, OGN, OLFM1, OLFML3, OSR1, OSR2, OSTC, OTULIN, OTULINL, P2RX1, PACS1, PAN3, PAPLN, PAPSS1, PAPSS2, PARM1, PARP14, PAXX, PBRM1, PCBP3, PCCA, PCDH11X, PCDH11Y, PCDH18, PCNX1, PCOLCE, PDE1A, PDE1C, PDE3A, PDE4D, PDE4DIP, PDE5A, PDE7B, PDE8A, PDGFC, PDGFD, PDHB, PDIA5, PDIA6, PDLIM1, PDPN, PDZRN4, PEAK1, PGF, PGM1, PHACTR2, PHF14, PHF21A, PHLDA3, PICALM, PIK3IP1, PIK3R1, PKDCC, PKIG, PKM, PLA2G4C, PLAAT3, PLAAT4, PLAC9, PLAT, PLAU, PLBD1, PLCB1, PLCXD3, PLEKHG1, PLEKHO1, PLK2, PLXDC1, PLXDC2, PMEPA1, PNRC1, POGLUT1, POMP, PON2, PPA1, PPIC, PPL, PPP1R14A, PPP1R14B, PPP1R2, PRDM1, PRDX4, PRELP, PREX2, PRICKLE2, PRKD1, PRKG1, PRKN, PROCR, PROS1, PRRX1, PRXL2A, PSD3, PSIP1, PSMA1, PSMA2, PSMA3, PSMA4, PSMA5, PSMA6, PSMB1, PSMB10, PSMB3, PSMB5, PSMB8, PSMB9, PSMD7, PSME2, PTCH1, PTGDS, PTGER1, PTGER2, PTK2, PTPRD, PTPRE, PTPRM, PTS, PTTG1IP, PYCARD, RAB13, RAB1A, RAB2A, RAB31, RAB7A, RABGAP1L, RAD50, RAI14, RALYL, RAMP2, RAMP3, RAP1B, RARRES1, RB1, RBM6, RBMS1, RBMS3, RBP1, RC3H1, RCN1, RCN2, RCSD1, RDX, RELB, RELL1, RERG, RFTN1, RFTN2, RGMA, RGS2, RHBDD2, RHOB, RHOC, RIN2, RLF, RNASE4, RNASEH2C, RNF115, RNF145, RNF207, RNF213, ROBO1, ROR1, RORA, RORB, RPN2, RPS19BP1, RPS27L, RPS4Y1, RPS6KA2, RRBP1, RSPO2, RSPO3, RTL8C, RUNX1, RUNX1T1, RUNX2, S100A11, SAMD11, SBF2, SCMH1, SCN7A, SCP2, SDF2L1, SEC11A, SELENOS, SELENOT, SEMA5A, SEPTIN11, SEPTIN4, SERPINA3, SERPINB6, SERPINF1, SETD5, SF3B6, SFMBT2, SFRP2, SH3BGRL3, SH3BP4, SH3BP5, SH3RF3, SHISA3, SIK3, SIL1, SKAP2, SLC12A8, SLC25A48, SLC39A1, SLC40A1, SLCO2B1, SLMAP, SMAP1, SMAP2, SMARCA4, SMIM3, SMURF2, SMYD3, SNAP23, SOCS1, SOCS3, SORCS2, SOS1, SOX4, SOX6, SP100, SP5, SPARCL1, SPATA13, SPATA6L, SPCS2, SPON2, SPRED1, SRA1, SREBF2, SRPK2, SRPX, SSR4, ST3GAL1, ST3GAL4, ST8SIA1, STARD13, STAT2, STAT3, STEAP1B, STEAP4, STING1, STMN2, STRAP, STXBP5, SUB1, SUCLG2, SULF1, SUMF2, SUMO1, SVEP1, SYNDIG1, SYNE1, SYT1, TAC3, TAGLN, TANC1, TANK, TAPBP, TBC1D22A, TBC1D5, TBL1XR1, TBX3, TCEAL9, TCF12, TCIM, TENM2, TENM4, TGFB1, TGFBI, TGFBR3, THBD, THBS1, THBS2, THSD4, THY1, TIMM8B, TIPE3, TJP1, TM4SF1, TMCO1, TMED9, TMEM108, TMEM119, TMEM123, TMEM132A, TMEM147, TMEM14C, TMEM163, TMEM165, TMEM178B, TMEM204, TMEM205, TMEM208, TMEM266, TMEM37, TMEM50A, TMEM87A, TMOD1, TMOD3, TMTC1, TMTC2, TNFAIP3, TNFRSF10B, TNFRSF10D, TNFRSF6B, TNFSF10, TNFSF11, TNFSF13, TNFSF13B, TNIP2, TNRC6B, TNS3, TOM1L1, TOMM5, TOP1, TOX, TPD52L1, TPST1, TRA2A, TRAF3, TRERF1, TRIM16, TRIO, TRPA1, TRPS1, TSPAN11, TSPAN4, TSTD1, TUBA1C, TULP4, TUSC3, TXN, TXNDC12, TXNL1, TYMP, UBAC2, UBE2H, UBE2S, UNC5C, UNC5D, USP53, VAMP5, VASN, VAT1L, VCAM1, VCAN, VMP1, VWA1, WARS1, WFDC1, WLS, WNT2B, WWOX, XKR4, YBX3, YPEL2, YWHAB, ZDHHC14, ZEB1, ZFAND3, ZFPM2, ZMAT3, ZNF536, ZNF608, ZNF609, ZNF804B, ZSWIM6

Column: jem_20250471_tables4.xlsx-PP_TBRC-gene
Genes (401): A2M, ABCC3, ABHD2, ACOT7, ACTN1, ADAM28, ADAMTS1, ADAMTSL1, ADGRB3, ADH1B, ADI1, ADM, ADRA2A, AFF3, AGAP1, AKAP12, ALDH1A3, ALDH7A1, ALPK2, ANGPT1, ANGPTL1, ANKRD29, ANXA1, AOPEP, APCDD1, APOE, ARHGAP26, ARID1B, ARL4C, ARL6IP5, ARPC1B, ASAP1, ATF3, ATOX1, BACE2, BCL2, BCL6, BIRC3, BMP2K, BNC2, BRD2, BTG1, BTG2, C11orf96, C1QL1, C1QTNF3, C1R, C1RL, C2CD2, C7, CACNA1C, CACNA2D1, CACNA2D3, CALHM6, CARD16, CBX6, CCDC68, CCDC80, CCL11, CCL2, CCN2, CCN4, CCND3, CCNL1, CCNY, CD24, CD47, CD82, CD9, CDC42EP3, CDH11, CDK14, CDKN1A, CFD, CFI, CFLAR, CHL1, CHN1, CHPT1, CISD1, CITED2, CLIC4, CLPTM1, CMIP, CNR1, COL14A1, COL18A1, COL4A4, COMT, COTL1, CPQ, CR1L, CRISPLD2, CSRNP1, CSRP1, CSRP2, CTSC, CTSH, CTSK, CTSS, CXCL12, CXCL13, CXCL14, CXCL2, CYBA, DACH1, DBI, DLC1, DNAJB1, DNAJC7, DNASE2, DNM1, DNPH1, DPT, DRAM1, DSP, DUSP1, EFNA5, EGR1, ELL2, ELN, ENO1, ENOX1, EPCIP, EPSTI1, ETHE1, ETV6, EVL, FADS1, FADS2, FAIM2, FAM114A1, FAM13C, FAM216B, FBLN1, FBLN5, FDCSP, FGD6, FGF10, FGF7, FHL2, FHOD3, FIBIN, FKBP1A, FLNB, FLRT2, FMNL2, FNDC1, FOSB, FRMD4A, FXYD1, GAB1, GADD45B, GADD45G, GAS7, GFRA1, GGT5, GNAL, GP1BA, GPX3, GREM1, GRIA4, GSTM2, GSTO1, H1-10, HAPLN3, HMCN1, HMGN3, HPGD, HS3ST3A1, HSPB6, ICAM1, ID4, IDO1, IER2, IFI27, IFNGR1, IGF1R, IGF2, IGFBP4, IGFBP5, IGFBP7, IL11RA, IL15, IL27RA, IL34, IL3RA, IL4I1, IL4R, INHBA, IRF1, IRF8, ISOC1, ITGAV, ITGB8, ITIH5, ITM2A, ITPR2, JAK2, KALRN, KCNT2, KCTD12, KEL, KIAA1217, KIF13A, KLF10, KLF2, KLF4, KLF9, KLHL29, LAP3, LDLRAD3, LDLRAD4, LGI2, LIFR, LIN7A, LOXL1, LRIG1, LRMDA, LRRK1, LSAMP, LTBP1, LTBP2, LXN, MAFF, MAP1LC3A, MCC, MCL1, MDFIC, MNDA, MRPL51, MT-ATP8, MT1M, MTHFD1L, MYADM, MYBPC2, MYC, MYO1E, MYO6, NAMPT, NAV2, NCK1, NCKAP5, NFATC2, NFE2L1, NFE2L3, NFIL3, NFKBIZ, NLGN4X, NME2, NOVA1, NPB, NR4A1, NR4A2, NRXN3, NSMCE1, NUDT4, OGN, OLFM1, OSBPL8, OTULIN, OTULINL, PACS1, PAPLN, PAPSS1, PAPSS2, PARD3B, PARM1, PAXX, PCBD1, PCBP3, PCDH7, PCOLCE, PDE4B, PDLIM1, PDLIM5, PGF, PHF14, PHF21A, PHLDA1, PICALM, PKIG, PKP2, PLA2G4C, PLAC9, PLCXD3, PLK2, PLPP3, POGLUT1, PPA1, PPP1R12B, PPP1R15A, PROS1, PRPS2, PRRX1, PSD3, PSMB3, PTCH1, PTPRM, PTPRT, PXYLP1, PYCARD, RAB13, RABGAP1L, RAI14, RALYL, RAMP2, RAMP3, RARRES1, RASD1, RBP5, RCL1, RFTN1, RGS2, RHOB, RHOC, RIN2, RNF115, RNF145, RNF150, ROBO1, ROR1, RPS19BP1, RPS4Y1, RSPO3, S100A11, SAMD11, SCARA3, SCMH1, SDK1, SEMA5A, SERPINB9, SERTAD1, SFRP1, SIL1, SLC12A8, SLC27A6, SLCO2B1, SLCO3A1, SLIT3, SMAP2, SOCS1, SOCS3, SOS1, SOX5, SPIB, SRD5A1, SREBF2, SRGAP1, SRPX, SRSF7, ST3GAL4, STING1, SULF1, SYNDIG1, SYNPO2, SYT1, TANC1, TBL1XR1, TCF21, TDRP, TENM4, TGM2, THBS1, THY1, TIMP3, TMEM108, TMEM119, TMEM123, TMEM14C, TMEM163, TMEM178B, TMEM205, TMEM266, TNFSF10, TNFSF11, TNS3, TOM1L1, TOMM5, TPD52L1, TPST1, TRAF1, TRAF3, TRERF1, TRIO, TSPAN11, TTC1, TTLL5, TYMP, UBE2S, VAT1L, VCAM1, VEZT, VMP1, WARS1, WWOX, XKR4, ZDHHC14, ZFP36, ZNF804A, ZNF804B

Column: jem_20250471_tables4.xlsx-PP_SED-gene
Genes (1115): A2M, ABCA1, ABCA6, ABCA8, ABCC4, ABCC9, ABI3BP, ACKR3, ACP5, ACSL3, ACTN1, ACTN4, ACTR3, ACVRL1, ADAM10, ADAM28, ADAM9, ADAMDEC1, ADAMTS2, ADAMTS5, ADAMTSL1, ADGRE5, ADGRL3, ADH1B, ADI1, AFF3, AFF4, AGAP1, AGO3, AGTRAP, AKAP11, AKAP13, AKAP9, AKR1B1, AKR1C1, AKT3, ALDH16A1, ALDH1A1, ALDH1A3, ALDH2, ALDH9A1, ALKBH7, ANG, ANGPT1, ANGPTL1, ANK3, ANKRD17, ANKRD28, ANKRD29, ANTXR1, ANTXR2, ANXA1, AOPEP, AP1S2, AP2M1, APLP2, APOD, APOL1, AR, ARHGAP18, ARHGAP24, ARHGAP6, ARID1B, ARID4B, ARIH1, ARL15, ARL3, ARLN, ARPC1B, ARPC2, ARRDC2, ASAH1, ASAP1, ASB13, ASB3, ASCC3, ASXL2, ATG7, ATOSA, ATOX1, ATP1B3, ATP2A2, ATP5IF1, ATP6AP2, ATP6V0B, ATP6V1F, ATP8A1, ATRAID, ATXN1, AURKAIP1, B4GALT1, BABAM2, BACC1, BACH1, BASP1, BATF, BAX, BAZ1A, BAZ2B, BBLN, BCAP29, BCAS3, BCAT1, BDH2, BEX3, BICC1, BIRC3, BMP2, BMP4, BMP5, BMP7, BMPER, BMPR1A, BMPR2, BNIP3L, BORCS7, BSG, BUD31, C14orf119, C19orf53, C1QL1, C1QTNF3, C1R, C2, C5orf15, C7, CA3, CACNA1C, CADM1, CADM3, CALU, CAMK1D, CAPZA1, CAPZA2, CAPZB, CARD16, CARHSP1, CASP1, CASP4, CAVIN1, CBR1, CCDC102B, CCDC186, CCDC68, CCDC80, CCDC91, CCL11, CCL19, CCL21, CCN4, CCND1, CCNY, CCPG1, CD14, CD151, CD24, CD302, CD34, CD44, CD59, CD82, CD9, CDC42EP3, CDC50A, CDH11, CDK6, CDKN1A, CDKN2C, CELF2, CENPW, CERS6, CES1, CFAP210, CFD, CFI, CFLAR, CHD9, CHIC2, CHL1, CHMP2A, CHMP5, CHN1, CHORDC1, CHP1, CHRDL1, CHRDL2, CHRM3, CHST11, CHSY3, CHURC1, CIBAR1, CILP, CLEC2B, CLEC3B, CLIC2, CLIC4, CLIP1, CLMN, CLMP, CLN5, CLU, CMIP, CMTM6, CNN1, CNN2, CNOT2, CNPY2, CNST, COL12A1, COL14A1, COL15A1, COL18A1, COL23A1, COL3A1, COL4A1, COL4A2, COL5A1, COL6A1, COL6A3, COL6A5, COL8A1, COMMD3, COMT, COTL1, COX7B, CPE, CPED1, CPNE8, CREB1, CREB5, CRIM1, CRIP1, CRIP2, CRISPLD2, CRY1, CRYAB, CSF1, CSGALNACT2, CSNK1A1, CSPP1, CSRNP3, CTDSPL, CTNND1, CTNND2, CTSA, CTSB, CTSC, CTSD, CTSK, CTSS, CTTNBP2NL, CUTA, CUX1, CXCL1, CXCL12, CXCL13, CXCL14, CXCL6, CYBA, CYGB, DAAM1, DAAM2, DACH1, DAP, DCAF7, DCBLD1, DCLK1, DCP1A, DDAH2, DDR2, DDT, DDX21, DDX24, DDX3X, DDX3Y, DECR1, DENND2B, DENND4A, DEPP1, DESI2, DHX36, DIO2, DIPK1A, DKK3, DLG1, DLL1, DMD, DMKN, DNAJB6, DNAJC1, DNAJC15, DNAJC3, DNPH1, DOCK1, DPP7, DPT, DRAM1, DRC9, DTNA, DYNLL1, DYNLT1, EBF1, ECE1, ECH1, ECM1, EDEM2, EDIL3, EDNRB, EFEMP1, EFEMP2, EFHD2, EFNA5, EGFR, EIF3D, EIF4A1, EIF4G3, EIF5, ELF2, ELL, ELOC, ELOVL5, EMC7, EMID1, EMILIN1, EMP1, EMP2, ENAH, ENG, ENO1, ENOX1, ENTPD1, ENY2, EPHB6, EPHX1, EPN2, EPSTI1, ERBIN, ERLEC1, ERP29, ERP44, ETF1, ETHE1, ETS2, ETV6, EVA1A, EVA1B, EVI5, EVL, EXOC2, EXOC4, EXT1, F2R, F3, FABP4, FABP5, FAIM2, FAM107B, FAM13C, FAM216B, FAM3C, FANCC, FARP1, FAT1, FBLIM1, FBLN5, FBN1, FBXL7, FBXO21, FCGRT, FDCSP, FERMT2, FEZ2, FGF10, FGF14, FGF7, FGFR2, FHIT, FHL2, FIBIN, FKBP10, FKBP11, FKBP1A, FKBP5, FKBP9, FLYWCH2, FMN1, FMNL2, FNDC1, FNDC3B, FNIP1, FOXF2, FRMD6, FRZB, FSIP1, FSTL1, FXYD1, FXYD5, FXYD6, GASK1B, GBP1, GCC2, GCSH, GET3, GFRA1, GGT5, GINM1, GJA1, GLI1, GLI2, GLT8D2, GMFG, GNA12, GNAI1, GNAQ, GNG10, GNG11, GNG5, GNS, GOPC, GPC1, GPC6, GPCPD1, GPHN, GPNMB, GPX1, GPX3, GPX4, GREM1, GRK5, GRN, GSE1, GSTM2, GSTM5, GSTO1, GUCY1A1, GUCY1B1, HACD3, HAPLN1, HAS2, HDAC4, HDAC9, HELB, HEPH, HEXA, HEXB, HIF1A, HIF3A, HIGD2A, HIPK2, HIVEP3, HLA-DPB1, HLA-DQA1, HLA-DQB1, HLA-DRA, HLA-DRB1, HLA-DRB5, HLA-F, HMCN1, HMGCLL1, HNMT, HPSE2, HS6ST1, HSBP1, HSD11B2, HSPA2, HSPB6, HSPB8, HSPE1, HSPG2, HSPH1, ICAM1, ID2, ID3, IDO1, IFI16, IFI27, IFI30, IFI6, IFNAR1, IGF2, IGF2R, IGFBP3, IGFBP4, IGFBP5, IGFBP6, IGFBP7, IL11RA, IL1R1, IL27RA, IL33, IL34, IL3RA, IL4R, INHBA, INO80, INPP4B, IP6K2, IQGAP2, IRAK3, IRF8, IRF9, ISCU, ISG15, ISOC2, ITFG1, ITGA11, ITGA2, ITGA5, ITGA8, ITGAE, ITGAV, ITGB1, ITGB3, ITGB5, ITGB8, ITIH5, ITM2A, ITM2C, ITPR2, JAZF1, JDP2, KALRN, KAZN, KCNS3, KCTD12, KDM6A, KIAA0408, KIAA1217, KIRREL1, KITLG, KLF13, KLHL23, KLHL29, KLHL5, KRT18, KRT8, LACTB, LAMA3, LAMA4, LAMB1, LAMC1, LAMP2, LAMTOR1, LAMTOR4, LAMTOR5, LAP3, LATS2, LAYN, LBH, LCP2, LDLR, LDLRAD3, LEPROT, LGALS3BP, LGALS9, LGMN, LIFR, LIMCH1, LIMS1, LITAF, LMAN1, LMCD1, LOXL2, LPIN2, LPP, LRMDA, LRP1, LRRK1, LRRN3, LSM6, LSM7, LSP1, LTBP2, LUZP1, LXN, LY6E, LYST, MACF1, MACROH2A1, MAF, MAGI2, MAMDC2, MAML2, MAML3, MAN1C1, MAOA, MAP1B, MAP4K3, MASP1, MBD5, MCTP1, MCTP2, MDFIC, MDK, MESD, MFHAS1, MGLL, MGP, MICAL2, MICALL2, MICOS10, MICOS13, MKLN1, MLLT3, MLXIP, MMD, MMP14, MMP2, MMP23B, MORF4L2, MOSMO, MOXD1, MPG, MPRIP, MRC2, MRPL41, MRPL51, MT-ATP8, MTHFD1L, MTMR2, MX2, MXD4, MXRA5, MXRA8, MYDGF, MYH11, MYH9, MYL12A, MYL12B, MYO10, MYO16, MYO1E, MYO6, MYO9B, MYOF, NAALADL2, NAMPT, NAPA, NAV2, NBDY, NCALD, NCK2, NCOA7, NCOR2, NDRG2, NDUFA6, NDUFB10, NDUFB11, NDUFB2, NDUFB5, NDUFS6, NECTIN2, NEGR1, NEO1, NET1, NF1, NFASC, NFAT5, NFE2L2, NFE2L3, NFIB, NHERF2, NICOL1, NID1, NKX2-3, NLGN4X, NME2, NOP10, NPAS3, NPB, NR2F2, NR4A1, NRIP1, NRXN3, NSMCE1, NT5E, NTF3, NTM, NUCB1, NXN, NXT1, OAF, ODF2L, OGN, OLFM1, OS9, OSR2, OSTC, OTULINL, P2RX1, PAPLN, PAPPA, PAQR5, PARP14, PAXX, PCBP3, PCDH11X, PCDH11Y, PCDH18, PCDH7, PCOLCE, PDE1A, PDE1C, PDE3A, PDE3B, PDE4B, PDE4D, PDE4DIP, PDE8A, PDHB, PDIA6, PDK4, PDLIM1, PDLIM2, PDPN, PDZRN4, PEAK1, PELI2, PGK1, PGRMC1, PHACTR2, PHC2, PHF11, PHF14, PHLDA1, PHLDA3, PHLDB3, PICALM, PIGX, PIH1D1, PIK3IP1, PKDCC, PKIG, PLAAT4, PLAT, PLAU, PLBD1, PLCXD3, PLEKHA5, PLEKHG1, PLEKHO1, PLIN2, PLK2, PLPP1, PLTP, PLXDC1, PLXDC2, PMP22, POLD4, POLR1H, POLR2L, POMP, PON2, PPA1, PPFIBP1, PPIC, PPL, PPP1CB, PPP1CC, PPP1R14A, PPP1R2, PPP2CB, PRDM1, PRDX2, PRELP, PREX2, PRICKLE2, PRKD1, PRKG1, PRKN, PRNP, PROCR, PRXL2A, PSD3, PSEN1, PSMA1, PSMA2, PSMA3, PSMA4, PSMA5, PSMA6, PSMB1, PSMB10, PSMB2, PSMB5, PSMB7, PSMB8, PSMB9, PSMD7, PSME2, PTCH1, PTGER1, PTGER2, PTGER3, PTGER4, PTK2, PTK7, PTPRE, PTPRG, PTPRM, PTPRT, PTS, PTTG1IP, PUM1, PXDN, PYCARD, QSOX1, RAB1A, RAB31, RAB34, RAB5C, RAB7A, RABGAP1L, RAI14, RALYL, RAP1A, RAP1B, RAPH1, RARRES1, RASL11A, RB1CC1, RBMS1, RBMS3, RBP1, RBX1, RC3H1, RCN2, RCSD1, RDH10, RDX, RELB, RERE, RERG, REXO2, RFTN1, RGMA, RGS10, RGS16, RHBDD2, RHOBTB3, RHOC, RIGI, RIN2, RIPK2, RNASE4, RNASEH2C, RND3, RNF115, RNF145, RNF213, RNF7, ROBO1, ROR1, RORA, RPS17, RPS27L, RPS4Y1, RPS6KA2, RRBP1, RSPO2, RSPO3, RSRC2, RTF1, RUNX1, RUNX1T1, RUNX2, RYBP, S100A11, S100A13, SAMD11, SBF2, SCAND1, SCN7A, SCP2, SCPEP1, SCUBE2, SDC3, SDCBP, SDF2L1, SEC11A, SELENOS, SEMA6D, SEPTIN11, SEPTIN4, SERPINA3, SERPINB6, SERPINB9, SERPINF1, SERPINH1, SESTD1, SF3B6, SFMBT2, SFRP2, SGCD, SGCE, SGIP1, SH3BGRL3, SH3BP4, SH3BP5, SH3D19, SH3RF3, SHANK2, SHISA3, SIK3, SIPA1L1, SLC12A8, SLC19A1, SLC22A3, SLC24A3, SLC25A37, SLC25A48, SLC27A4, SLC2A3, SLC39A1, SLC39A7, SLC66A3, SLCO2B1, SLFN12, SLIT2, SLIT3, SMAP1, SMG1, SMG6, SMIM3, SMOC2, SMPDL3A, SMURF1, SMYD3, SNAI2, SNED1, SNF8, SNRPN, SNX6, SORCS1, SOX4, SOX6, SP100, SP5, SPAG9, SPARC, SPATA13, SPON1, SPON2, SPRED1, SPRY1, SRA1, SREK1, SRPK2, SRPX, SSB, SSBP3, SSNA1, SSR4, ST3GAL1, ST3GAL4, ST8SIA4, STARD13, STAT2, STAT3, STK39, STMN2, STMP1, STRAP, STRN3, STX8, STXBP5, SUB1, SUCLG2, SULF1, SUMF2, SUMO1, SVEP1, SVIL, SYAP1, SYNDIG1, SYNE1, SYPL1, SYT1, TAC3, TAFA5, TAGLN, TANC1, TANK, TAPBP, TAX1BP1, TBC1D2B, TBC1D5, TBC1D9, TBX2, TBX3, TCEAL9, TCF12, TCF21, TCIM, TENM3, TENM4, TEX14, TEX264, TFPI, TGFB1, TGFB1I1, TGFBI, TGFBR3, THBD, THBS1, THBS2, THSD4, THY1, TIMM13, TIMM8B, TJP1, TLN2, TM4SF1, TMCO1, TMEM119, TMEM123, TMEM150C, TMEM165, TMEM204, TMEM205, TMEM208, TMEM219, TMEM266, TMEM35B, TMEM37, TMEM50A, TMEM87A, TMEM98, TMOD1, TMOD3, TMTC1, TMTC2, TMX3, TNFAIP3, TNFRSF10B, TNFRSF10D, TNFRSF1A, TNFRSF6B, TNFSF10, TNFSF11, TNFSF13, TNFSF13B, TNIK, TNIP2, TNRC6B, TNS3, TNXB, TOM1, TOP1, TOX, TP53I3, TPD52L1, TPST1, TRA2A, TRAF3, TRAK1, TRERF1, TRIO, TRPA1, TRPS1, TSHZ2, TSPAN11, TSPAN4, TSPAN8, TSPAN9, TSTD1, TUBB6, TUSC3, TXN, TXNDC12, TXNL1, UACA, UBE2D3, UBE2H, UBE2V1, UBXN1, UGGT2, UNC5C, UNC5D, UQCR11, USP32, USP47, USP53, USP9X, VAMP5, VAPA, VASN, VAT1L, VCAM1, VCAN, VDAC1, VKORC1, VMP1, VPS29, WARS1, WBP1L, WDFY3, WFDC1, WLS, WNT2B, WNT4, WWOX, WWP1, YAF2, YPEL2, YWHAB, ZEB1, ZFAND3, ZFPM2, ZMAT3, ZNF536, ZNF608, ZNF609, ZNF804B, ZSWIM6
